Paper: PMC11385083
Source: Rummagene, which extracts columns of genes from supplementary tables. Genes are given as human symbols even where the study used another organism, and not in the table's order.

Column: jciinsight-9-174643-s252.xlsx-Table_S3-Unnamed_1
Genes (10): STK11, KRAS, MET, BRAF, ERBB2, RIT1, MGA, TP53, EGFR, HRAS

Column: jciinsight-9-174643-s252.xlsx-Table_S6-Unnamed_14; jciinsight-9-174643-s252.xlsx-Table_S6-Unnamed_15
Genes (172): VRK2, ADAM29, PDHX, DTNA, CDK11B, BCLAF1, ATP6V1H, PHKA1, CSGALNACT1, LRP1B, IRF8, ANKRD36C, XAGE3, RAF1, TDG, SI, KMT2C, CFAP91, NUP160, GPC5, CASC3, PTPRN2, HLA-DRB1, DAPK1, MARK1, CYP4A11, ASIC2, VGLL4, ACOXL, CRTC1, FOLH1, PDE4B, KIF27, SMIM12, TRIM5, STK33, COLEC10, DDX11, RHOA, GPHN, KANSL1, TMEM45B, PAX9, TMEM44, AGBL4, TNFSF13B, UBE2Z, XRN1, DGKG, PCM1, MAP3K4, PRKN, PI4K2B, MIGA2, CACNA2D1, ABCB5, NSG1, SNF8, CRIPTO, FAM174B, GALNT16, DNAAF9, ADRA1B, EPHA5, MIPOL1, TDRD1, ANTXR2, GRIK2, GRK3, FRMD4A, CAPRIN1, TSPAN11, STON2, ADA2, CDK14, ASAP1, TMTC2, SLC35F4, PDE1A, PRKG1, ST6GALNAC3, NRG2, CES1, FAAP24, ICA1L, DZANK1, PFKFB3, ABCC1, ATF7IP2, MAD1L1, KCNH7, RHBDF2, KRTAP9-7, RPN1, TMEM67, XKR4, PCSK7, SLC30A8, ARHGEF3, PKHD1, NALF1, KRTAP9-6, COMMD10, SYNC, WDR33, CERK, RIPOR3, EDAR, ACOT13, TYW1B, PCYT1A, SYCE3, TK1, SPOCK2, NCALD, CIMIP7, CELA3A, PPP1R12B, ASCC3, MAMLD1, CHST3, DDA1, TRAPPC8, HNF4A, ZNF429, PLCXD3, LPIN1, NSRP1, MUC3A, CLPSL1, GXYLT1, ZHX2, MCTP2, VPS13B, XYLB, ACTR3B, RAB3B, BANP, MCC, PTPRG, SYN3, ZP3, RAB35, TRPM7, MID1, CA6, ADAMTS3, AKAP19, COL25A1, CELA3B, SNRPA, CNTNAP2, ZNF423, SHISA5, LCMT1, TMEM132B, SGCZ, GALNT13, KIF16B, SLC25A13, DPP10, CDH12, SLC35E2B, HLA-DRB5, RWDD2B, RETSAT, PCMTD1, MTDH, LTBP1, DMD, PHF2, SUB1

Column: jciinsight-9-174643-s253.xlsx-1E-Figure_1E_Prevalence_of_canonical_driver_oncogenes
Genes (5): EGFR, MET, KRAS, RIT1, ERBB2

Column: jciinsight-9-174643-s253.xlsx-1F-Unnamed_1
Genes (6): ERBB2, EGFR, KRAS, MET, RIT1, SPARC

Column: jciinsight-9-174643-s253.xlsx-1F-Unnamed_2
Genes (8): EGFR, KRAS, TP53, STK11, ERBB2, MET, MGA, RIT1

Column: jciinsight-9-174643-s253.xlsx-S3A-Unnamed_1
Genes (39): STK11, KMT2C, SMAD4, NF1, ARID2, ARID1A, STIM1, ARHGEF12, KEAP1, MGA, HRAS, EGFR, SETD2, SMARCA4, RAF1, ATF7IP, CDKN2A, CTNNB1, RB1, ERBB2, BRAF, PTEN, PIK3CA, PTPRU, PPP3CA, DOT1L, MYC, KARS1, MET, RBM10, TP53, ATM, TERT, KRAS, RIT1, AKT1, CMTR2, NKX2-1, APC

Column: jciinsight-9-174643-s253.xlsx-S3B-Unnamed_1
Genes (9): RBMY1A1, ATF7IP, STK11, MGA, KRAS, MET, RBM10, TP53, EGFR

Column: jciinsight-9-174643-s253.xlsx-S3B-Unnamed_7
Genes (10): KRAS, EGFR, STK11, TP53, ATF7IP, MAP3K14, MET, RBMY1A1, RBM10, MGA

Column: jciinsight-9-174643-s253.xlsx-S6C_SOMATIC-Unnamed_1
Genes (37): WRN, ATR, SERPINA2, TDP1, XRCC2, PARP1, PMS1, BRCA2, NEIL3, POLD1, BLM, SLC19A1, UNG, LIG3, POLG, NLRP2, NTHL1, NBN, RAD51, MSH6, DNA2, LIG1, PALB2, PARP2, BRCA1, RFC1, EXO1, XRCC1, RAD52, RPA1, RAD50, ATRX, ATM, APEX2, POLR1A, NEIL1, MSH3
